Source: Rummagene, which extracts columns of genes from supplementary tables. Genes are given as human symbols even where the study used another organism, and not in the table's order.

Genes (26): CACNA1A, GIGYF1, DPP8, IPO9, ADGRB2, KDM5B, NF1, GABRA2, TLK1, IGF1R, KCNMA1, CACNA1E, TNRC6B, ROBO2, PCLO, MYCBP2, ANKRD12, SPTBN2, RC3H2, ATP1A1, CHD9, PPFIA3, ANK3, BCAS3, SLC8A1, RB1CC1
Column: v1.xml-Table_2-Gene; 41588_2026_2787_MOESM4_ESM.xlsx-Supp_Table_12-Unnamed_1; 41588_2026_2787_MOESM4_ESM.xlsx-Supp_Table_13-Unnamed_1

Paper: PMC13754570
